Paper: PMC13583861
Source: Rummagene, which extracts columns of genes from supplementary tables. Genes are given as human symbols even where the study used another organism, and not in the table's order.

Column: jitc-14-9-s001.pdf-37-Targets
Genes (26): ARG1, B2M, CD27, CD274, CD276, CD4, CD40, CD44, CD68, CD80, CD8A, CTLA4, GAPDH, GZMB, HAVCR2, ICOS, IDO1, IL7R, LAG3, NCAM1, PDCD1LG2, PTPRC, SMN1, STING1, TNFRSF18, VSIR

Column: jitc-14-9-s001.pdf-39-Protein
Genes (25): ARG1, B2M, CD27, CD274, CD276, CD4, CD40, CD44, CD68, CD80, CD8A, CTLA4, GZMB, HAVCR2, ICOS, IDO1, IL7R, LAG3, NCAM1, PDCD1LG2, PTPRC, SMN1, STING1, TNFRSF18, VSIR

Column: jitc-14-9-s001.pdf-41-Protein
Genes (20): ARG1, B2M, CD27, CD274, CD276, CD4, CD40, CD44, CD68, CD80, CTLA4, GZMB, HAVCR2, IDO1, IL7R, NCAM1, PTPRC, SMN1, TNFRSF18, VSIR

Column: jitc-14-9-s001.pdf-42-Protein
Genes (5): CD8A, ICOS, LAG3, PDCD1LG2, STING1

Column: jitc-14-9-s001.pdf-43-Protein
Genes (19): ARG1, CD27, CD274, CD4, CD40, CD68, CD80, CTLA4, GZMB, HAVCR2, ICOS, IL7R, LAG3, NCAM1, PDCD1LG2, PTPRC, SMN1, STING1, TNFRSF18

Column: jitc-14-9-s001.pdf-44-Protein
Genes (6): B2M, CD276, CD44, CD8A, IDO1, VSIR

Column: jitc-14-9-s001.pdf-45-Protein
Genes (17): ARG1, B2M, CD274, CD276, CD44, CD8A, CTLA4, HAVCR2, IDO1, IL7R, LAG3, NCAM1, PDCD1LG2, SMN1, STING1, TNFRSF18, VSIR

Column: jitc-14-9-s001.pdf-46-Protein
Genes (8): CD27, CD4, CD40, CD68, CD80, GZMB, ICOS, PTPRC
